Paper: PMC8974951
Source: Rummagene, which extracts columns of genes from supplementary tables. Genes are given as human symbols even where the study used another organism, and not in the table's order.

Column: bls-4-16-s005.xlsx-Table_S2_Somatic_Mutation-Gene
Genes (722): AASS, ABCA12, ABCC5, ABHD17A, ABL1, ACSS3, ACTG1, ADAMTS2, ADAMTS20, ADGRB3, ADGRV1, AFF3, AGAP3, AGPAT1, AGPAT4, AKAP10, AKAP9, AKT1, ALAD, ALDH4A1, ALK, ALPL, AMER1, AMT, ANK2, ANKK1, ANKRD17, ANKRD36C, AP5Z1, APBB2, APC, APOB, APP, ARAP3, ARG1, ARHGAP27, ARHGEF33, ARID1A, ARID2, ARID5B, ARSB, ASB10, ASPRV1, ASXL1, ASXL2, ATL1, ATM, ATP13A5, ATP2A3, ATP7B, B3GAT1, BARHL2, BAZ1A, BCAR1, BCL11A, BCL11B, BCL9, BCOR, BCORL1, BCR, BLTP1, BMS1, BRAF, BRCA1, BRCA2, BRINP3, BRIP1, BRIX1, BTBD9, BTNL3, C1QTNF1, C1orf167, C22orf42, C2CD2L, C2orf78, C6orf118, CACNA1D, CACNA2D4, CADM2, CALHM1, CAMK2G, CARD19, CARNMT1, CBLL2, CBX1, CCAR1, CCDC63, CCDC87, CCER1, CCND3, CD207, CD248, CDC42, CDC73, CDH1, CDK12, CDKAL1, CDKN1B, CDKN2A, CDYL, CEBPA, CEBPB, CEP112, CGREF1, CHAT, CHD3, CHD4, CHRNA4, CHRNA9, CLCN1, CLDN23, CLVS1, CNOT2, CNOT3, COG6, COL15A1, COL20A1, COL21A1, COL28A1, COL5A3, CPA2, CPEB1, CPNE1, CPQ, CPXM2, CRAMP1, CREBBP, CROCC, CSDE1, CSF3R, CSMD1, CSNK1A1, CSNK2B, CSPG4, CTCF, CTCFL, CUBN, CUL7, CWC27, CWF19L2, CXCR4, CYFIP2, CYP21A2, CYTH1, DAB1, DCAF8L2, DCC, DDX3X, DENND2B, DENND4A, DGKG, DGKI, DGKQ, DGKZ, DHCR7, DHX30, DIAPH3, DIP2C, DLG2, DLG3, DMBT1, DMD, DMPK, DMXL2, DNAH1, DNAH11, DNAH5, DNAH6, DNAH9, DNM2, DNMT3A, DRD2, DSC1, DSC3, DSCAM, DTX1, EARS2, EED, EFCAB7, EGFL6, ELOB, ELP4, ENPP2, EP300, EP400, EPHA4, EPHB3, EPOR, EPPK1, ERCC8, ERF, ESRRB, ESRRG, ETV1, ETV6, EWSR1, EYA2, EYS, EZH2, F9, FADS6, FAM117A, FAM193A, FAM222B, FAM25C, FAM3A, FAM47A, FANCM, FAT1, FAT2, FBN1, FBN2, FBP1, FBXL18, FBXO28, FBXW7, FCGBP, FGFR1, FH, FLAD1, FLG, FLNA, FLT3, FMN2, FOXA1, FOXK2, FSIP2, FSTL5, FXN, GABRB2, GABRD, GALE, GASK1B, GATA2, GATA3, GBA1, GCDH, GET3, GGT7, GIGYF2, GIT2, GJB4, GLG1, GNAS, GNB1, GOLGA1, GOLGA3, GOLGA6L1, GPAT4, GPR12, GPR62, GPR63, GRIA2, GRIK2, GRIN2A, GRIN2B, GRM7, GRTP1, GUCY2D, H1-2, H1-5, H2BC1, HAPSTR1, HCN4, HDAC7, HDAC9, HECTD1, HERC2, HIP1R, HKDC1, HLX, HMGB1, HMGCLL1, HNRNPUL1, HOXC11, HPS4, HSD11B1, HSPB3, HSPG2, HTT, HUNK, ICA1, IDH2, IFIH1, IFRD2, IFT122, IFT140, IGF2R, IKZF1, IL1RAPL1, IL7R, IMP3, INF2, INPP1, INTS3, INTS6L, IRF1, ISL1, JAK1, JAK2, JAK3, JAKMIP2, KAT6B, KCNC1, KCND3, KCNH2, KCNN2, KDM2A, KDM4E, KDM5C, KDM6A, KHNYN, KIF14, KIF18A, KIT, KLF4, KMT2A, KMT2B, KMT2C, KMT2D, KMT2E, KMT5A, KRAS, KRT81, LAMB3, LAMC3, LATS2, LCOR, LEF1, LGALS16, LIN54, LIPM, LPAR5, LRP2, LRP4, LRRC37A2, LRRN2, LRRTM1, LRRTM4, LRTM3, LYZL2, MAP3K7CL, MAP3K9, MAP7, MAPKAPK3, MASP1, MASP2, MATN3, MATR3, MBD2, MBD5, MBOAT2, MC4R, MCM2, MDM2, MED12, MED12L, MET, MGA, MGAM2, MGRN1, MIPEP, MKI67, MKRN3, MLF2, MLLT3, MME, MMP15, MMP20, MOGAT3, MRGPRG, MRPL22, MSH2, MSH6, MTOR, MUC12, MUC21, MUC4, MUS81, MYB, MYC, MYCN, MYEOV, MYH11, MYH2, MYH7, MYMK, MYO18B, MYOD1, MYRIP, NAPSA, NCAM2, NCAPD2, NCOA3, NCOR1, NDUFB2, NEB, NEK1, NEU4, NF1, NHLH2, NIPA1, NISCH, NLGN1, NMRAL1, NNT, NOTCH1, NOTCH3, NPHP1, NR3C1, NR3C2, NRAS, NRG1, NRXN2, NSD1, NSD2, NSD3, NUP210, NUP214, NUP98, NWD1, NXF1, OGDHL, OGT, OR10W1, OR4D2, OR51G1, OR52B4, OR52E8, OR56B4, OR6A2, OTOF, PAFAH2, PAH, PALB2, PAX3, PBRM1, PCDH20, PCDHA3, PCDHA6, PCDHB11, PCDHGA5, PCDHGB2, PCDHGC5, PCLO, PCMTD1, PDE1C, PDE5A, PDE6B, PDS5A, PDS5B, PDYN, PDZD4, PELI3, PER3, PEX1, PEX5, PHF12, PHF6, PHIP, PHLPP2, PI16, PIGQ, PIK3C2G, PIK3CA, PIK3CD, PIK3R1, PKD1, PKHD1, PKHD1L1, PLBD2, PLCG2, PLXND1, PMS2, POTEE, PPIP5K2, PPP1CC, PPP2R1A, PPP4R3B, PRG4, PRLR, PROKR1, PROX1, PRPF3, PRR16, PRRC2B, PSMD4, PSPC1, PTEN, PTN, PTPN11, PTPN2, PTPRC, PTPRD, PTPRT, PTPRZ1, PUM1, PXK, QRICH2, RABGGTA, RAI2, RASGRP2, RASIP1, RASSF1, RAVER1, RB1, REG1B, RESP18, RGCC, RHOA, RHOG, RIPOR1, RNF183, ROBO2, ROS1, RPE65, RPL10, RPL22, RPL5, RPS24, RPTN, RRAS2, RTN1, RTN2, RTTN, RUNX1, RWDD2B, SALL4, SAMHD1, SASH3, SATB1, SBF1, SCARB2, SCFD2, SCN10A, SCN5A, SCN9A, SDC4, SDK1, SDSL, SELENBP1, SEMA5B, SEMA6D, SERPIND1, SET, SETBP1, SETD1B, SETD2, SF3B1, SH2B3, SH3GL3, SHANK2, SHH, SI, SKIDA1, SLC11A2, SLC12A6, SLC13A3, SLC16A10, SLC26A4, SLC27A6, SLC34A2, SLC35E2B, SLC40A1, SLC45A1, SLC46A2, SLC4A1, SLC5A1, SLC8B1, SLCO4A1, SLIT1, SLK, SLTM, SMARCA2, SMARCA4, SMC1A, SMC1B, SMC3, SMG7, SNAI2, SNRPC, SNX27, SOBP, SP3, SP5, SPEG, SPHKAP, SPI1, SPMAP1, SPOP, SRCAP, SREBF2, SRRM5, SRSF6, SSC5D, ST6GAL2, STAG1, STARD9, STAT5B, STATH, STYK1, SUFU, SUN3, SUPT5H, SUSD1, SUZ12, SYNCRIP, SYNE4, SYNM, SYT3, TACR3, TBC1D9B, TCF7, TCF7L1, TCF7L2, TDP2, TELO2, TENM2, TENM4, TENT5D, TEP1, TET2, TET3, TEX10, TEX15, TEX2, TGFBR1, TGM3, TGM5, THEMIS, THSD7B, TIE1, TLE3, TMC1, TMEM14C, TMEM164, TMEM208, TMEM232, TMEM31, TMPRSS11B, TNFAIP3, TNFRSF11A, TNRC6A, TNRC6B, TNXB, TP53, TRHDE, TRIM33, TRIM41, TRIM56, TRMT10A, TRPM4, TSC1, TSC2, TSPYL2, TTN, TULP1, TULP4, TUT7, TXNDC16, TXNL1, U2AF1, UBA5, UBE2I, UBE3C, UBN2, UBR5, UCP3, UGT1A5, UNC79, USP11, USP17L7, USP20, USP34, USP4, USP43, USP47, USP7, USP9X, UTY, VCAN, VHL, VPS13B, VPS18, VRTN, VSTM2B, WAC, WASF2, WDR37, WDR90, WT1, XPO1, XPO7, YTHDF3, ZAP70, ZAR1, ZBTB1, ZBTB20, ZBTB7A, ZBTB7C, ZC3H14, ZCCHC2, ZEB2, ZFC3H1, ZFHX3, ZFP36L2, ZFYVE19, ZIC5, ZMIZ1, ZNF148, ZNF217, ZNF233, ZNF326, ZNF506, ZNF516, ZNF653, ZNF70, ZNF728, ZNF736, ZNF768, ZNF800, ZSCAN21

Column: bls-4-16-s005.xlsx-Table_S3_Functional_Category-Gene; bls-4-16-s005.xlsx-Table_S5_Overall-survival-Unnamed_1; bls-4-16-s005.xlsx-Table_S6_Event-free_survival-Unnamed_1
Genes (47): AKT1, ASXL1, ASXL2, BCL11B, BCOR, BRAF, CCND3, CDKN2A, CNOT3, CTCF, DDX3X, DNM2, DNMT3A, EP300, ETV6, EZH2, FBXW7, FLT3, GATA3, IDH2, IKZF1, IL7R, JAK1, JAK3, KMT2A, KMT2C, KMT2D, KRAS, MED12, MYB, MYCN, NF1, NOTCH1, NRAS, NUP214, PHF6, PTEN, PTPN11, RPL5, RUNX1, SETD2, STAT5B, SUZ12, TCF7, TP53, USP7, WT1

Column: bls-4-16-s005.xlsx-Table_S4_MuSiC-Gene
Genes (23): ASXL1, BCL11B, CCND3, CDKN2A, CTCF, DNM2, EZH2, FBXW7, IKZF1, IL7R, MED12, NOTCH1, NRAS, NUP214, PHF6, PTEN, PTPN11, STAT5B, SUZ12, TCF7, TP53, USP7, WT1

Column: bls-4-16-s005.xlsx-Table_S7_Fusion-geneA
Genes (70): ADAM22, ATAD3A, ATM, BARX2, BCR, CAPN1, CBFA2T3, CDK6, CLIP2, COG1, CTSZ, DAXX, DDX3X, ERFE, ETV6, H2AC17, HNRNPA2B1, HOXA11, JAK1, JPT1, KDM1A, KDM1B, KIF13B, KLF6, KMT2A, LDLRAD4, LMO1, LMO2, MALRD1, MALT1, MLLT1, MLLT10, MNT, MUC20, NIN, NOC4L, NPAT, NUP214, NUP98, OR10R2, OS9, PCBP3, PCDH7, PCM1, PDE3B, PICALM, POGLUT3, PPP1CA, PSIP1, PTMS, RASA3, RHOT1, SET, SFI1, SLX1A, SMCHD1, SMOC1, SNX1, SRSF11, STIL, STK26, SYPL1, TAL2, TASP1, TCF7, THYN1, TLE1, TRB, UTRN, YJU2

Column: bls-4-16-s005.xlsx-Table_S7_Fusion-geneB
Genes (73): ABL1, AFDN, AHI1, BRAP, BRCA1, C20orf204, C2CD3, CCDC28A, CCND2, CCNG2, CCNI, CDK6, CFL1, CLIP2, COA6, EVX1, FIBCD1, GNAS, GSDMB, HOXA11, HOXA13, ILF3, INTS8, ITGB1BP1, JAK2, KMT2A, KPNA3, LETM1, LMO1, LMO2, MACROD1, MAGOH, MLLT1, MLLT10, MSTN, MTCL2, MYBPC3, MYH9, NCOA2, NIPBL, NOTCH1, NUP214, NUP98, PAIP2, PCNX4, PICALM, PNN, PSIP1, RAP1GDS1, RASA3, RTL10, SCFD1, SEC16A, SH2D2A, SH3TC1, SMAP1, SMU1, SNN, SPI1, TAL1, TAL2, TDRD12, TFCP2, TLX3, TMED5, TRA, TRB, TTC19, UBE2E3, UBE2G1, UQCRH, XPO1, XPOT

Column: bls-4-16-s005.xlsx-Table_S9_Actionable_Sites-Gene
Genes (8): AKT1, BRAF, CDKN2A, IDH2, KRAS, NF1, NRAS, PTEN
